Paper: PMC8548813
Gene lists read by software from the paper's tables and supplementary files (Rummagene). Names were converted to human gene symbols, whatever the organism studied; row order is not kept.

Column: or-46-06-08207.nxml--Unnamed_1
Caption: covered in the text of the present review are summarized in Fig. 1 and **Table I**  Interaction between lncRNAs and RBPs in cancerInteracting RBPNF-90HuRRUNX3ACLYIGF2BP2NF-κB/IκB complexPKM2PLK1EZH2FUShnRNP KWDR5hnRNP LSMAD2YAPSTAT3HDAC2IGF2BPsIGF2BP1AUF1SFPQG3BP1NCLIGF2BPSTAU1hnRNPA2B1NOP58GRWD1NCL, Sam68MRE11-RAD50-NBS1 protein complexHBXIP, LSD1hnRNP K, EZH2SRSF1PABPN1HuR/MTCH2GRSF1SNRNP70
Genes (24): HNRNPD, NUCLEOLIN, YAP1, PLK1, FUS, GRSF1, STAU1, EZH2, PKM, PABPN1, NOP58, WDR5, RUNX3, SNRNP70, HDAC2, SMAD2, IGF2BP1, IGF2BP2, STAT3, ACLY, G3BP1, GRWD1, SRSF1, SFPQ
